Source: Rummagene, which extracts columns of genes from supplementary tables. Genes are given as human symbols even where the study used another organism, and not in the table's order.

Genes (403): ERG CDK13 PTCH1 ABCC11 DDR2 DTX1 PMS2 UGT1A1 IDH1 CBLB TET1 TLR4 RET NF1 CYP19A1 IRS2 FOXL2 RPS6KB2 IKZF1 ELAC2 NOTCH3 OR5L2 FANCC FGFR2 PTGS1 CYP2C8 SF3B1 ROBO3 MTOR TFDP1 RNF43 IL7R SERPINB3 RAD52 RAD51D TERT CCND1 BAP1 MITF CBL TNN CADM2 PDK1 GSTP1 FAS EPHB1 PMS1 ARID1B TAF15 RGS3 ERCC5 MPL H3-4 FGFR1 ASXL2 HMCN1 ROBO2 CIC GRB7 POM121L12 VTCN1 H2BC5 JAK3 RECQL4 DPYD MCL1 FLT4 TNFAIP3 CTNNA1 PCSK6 PC DRGX DAXX CREBBP AKAP9 NFE2L2 TAL1 GALNT12 RAD51 NRAS CASP8 NCOA3 C3orf70 RINT1 VEGFA EXT2 AKT1 MAF BRCA2 TP73 WT1 CD33 GRIN2A SLX4 PBRM1 HLF RYR1 SLC22A16 P4HB RAC2 FANCF RAD54L KALRN MAPK1 AMOT ERBB2 ABL1 EME2 EPCAM TCF3 KLF4 RAD51B INPP4B NTRK3 PALB2 MST1R HOXA11 SMARCB1 TYR ABCA13 CARD11 ABCB1 H1-2 OR11G2 EPHA5 NTHL1 CSF1R BRD3 MAD1L1 KLK1 STAT3 MAPK3 SETDB1 EZR TSC1 RAD54B FLT1 CHEK2 COL5A3 MLH3 BCORL1 PSMB5 FGFR4 RPTOR DIS3L2 RAD50 FANCD2 HGF RB1 PARP1 CHI3L1 PIM1 FOXP1 BCR CEBPA MSH6 SI PLXNA1 CILK1 BRINP3 MAP2K4 EGFR SMAD3 CD74 TMPRSS2 SULT1A1 EIF4G3 PIK3C2G AR TRAF7 EZH2 EPHA2 RICTOR CBR1 XRCC2 BCL2 CYBA NOTCH2 PRKAR1A FAT2 BCOR MAX NSD1 ARID1A ARID5B AKT3 HSD3B1 FANCG ERCC3 AXL SUFU PLCG2 NCOR1 CDKN2A ASXL1 EPAS1 EP300 ZMAT3 ERBB4 JUN RNASEL SERPINB4 KDR BCL2L11 PTPRT PCK1 IKBKE ARAP3 AURKB TSC2 LRP1B CHEK1 AXIN1 HNF1A ABL2 CYP2D6 SPEN EPHB6 SYK OGDH CDK4 BRAF SMARCA4 SRD5A2 PDGFRB MMP11 MUTYH ATR CYP2A13 MAP3K1 FGF6 MSH2 GATA1 ADCY1 HDAC4 ESR1 PLK1 TBX3 NLRC3 DDR1 XPO1 GNA11 ACIN1 PRKN DICER1 AURKA MET HSP90AA1 FOXO1 RANBP2 ERCC2 TET2 CCNE1 MAML3 RBM10 CDH23 CTNNA2 DLC1 PIK3CG ABCC2 MDM2 POLE ABCC1 MED12 MLLT3 ATM IL6ST ZFP36L2 FANCE PIK3R2 WRN PPM1D PTPRD OBSCN GAB2 RAD21 SPOP NOTCH1 CHD9 CDK8 SRC RECQL H2BC17 H3-5 SOCS1 MN1 E2F3 MYH11 MYOD1 SDHA MRE11 ROBO1 NOTCH4 TOP2A KIT AXIN2 LRRC7 APC CDH1 SLC22A2 PTPN11 PDGFRA EPHA1 GATA3 FAT1 BAZ2B FLCN CLP1 TRPC5 ATRX FANCM PRDM16 KDM6A MSH3 ASMTL WASF3 ZFHX3 BRD4 RUNX1 ALK RAF1 C1S SMO PIK3R1 TSHR ZNF750 MYH14 NTRK1 NTRK2 XIAP PSMB1 FMN2 PPP2R1A ANKRD11 ERCC4 FANCL POLD1 IFNGR1 FGFR3 FOXA1 FBXW7 CDC73 CD274 ADAM29 POT1 PIK3CA RARA BBS9 SLIT2 CHD8 COL5A2 UMPS TP53 EPPK1 GNAQ XRCC1 BRD2 LZTS1 ARID2 IGF1R KDM5C PTCH2 H2BC12 SVEP1 TOP1 GRM3 MLH1 APOBEC3B CBR3 IFITM3 MAP2K2 KMT2C PRDM1 BRIP1 NBN SETD2 EMSY CIITA ROS1 GNAS NRXN1 BCL10 KMT2A SH3PXD2A CDK12 PREX2 ETV6 BARD1 FGF3 H1-3 BLM CTCF PIK3CB EIF2AK3 ERBB3 FN1 LCP1 TGFBR2 KDM5A HDAC9 NF2 FLT3 FLG
Column: 41467_2023_43249_MOESM5_ESM.xlsx-Supplementary_Data_2-Unnamed_1
Caption: To explore the genomic landscape of SFTs, targeted NGS was performed to simultaneously detect 10**2**  Supplementary Data 2

Paper: PMC10657378
